Paper: PMC11428576
Gene lists read by software from the paper's tables and supplementary files (Rummagene). Names were converted to human gene symbols, whatever the organism studied; row order is not kept.

Column: antioxidants-13-01082.nxml-Table_1-Common_Name
Genes (5): ACHE, ADRA2A, ADRA2C, AKR1B1, NMUR2
